Source: Rummagene, which extracts columns of genes from supplementary tables. Genes are given as human symbols even where the study used another organism, and not in the table's order.

Genes (6): CTSD, CTSL, ACTB, CTSK, CTSB, LAMP2
Column: JCMM-24-10343-s001.docx-2-Gene_Name
Caption: antibodies, reagents and inhibitors that were used in this investigation are listed in Tables **S1**  Supplementary Material  Click here for additional data file

Paper: PMC7521267
